Paper: PMC8993230
Source: Rummagene, which extracts columns of genes from supplementary tables. Genes are given as human symbols even where the study used another organism, and not in the table's order.

Column: Table4.xlsx-Differentially_expressed_genes-gene_id
Caption: Click here for additional data file
Genes (808): C1QTNF3, ALOX12, GFPT2, TMEM191B, SLPI, RHAG, OR2AK2, ZNF749, SH2D1B, ANKDD1B, MUC16, HDGF, ABCB1, TSPAN9, PRDX2, KIR2DL1, FSD1, RRAS2, EPB42, OR2T8, GYPA, ZNF773, SLCO5A1, FKBP2, KIR3DL2, PLAU, DCBLD2, TAS2R5, SCGB2B2, GUCY1B1, CARNS1, PRDM5, TARM1, B3GAT1, H1-5, H3C8, ESAM, PI3, PKMYT1, FKBP10, FAM234A, FAM110B, SNCA, ITGA2B, PIM1, BFSP1, ABLIM3, S1PR5, DNAJB13, PLVAP, PCDHGB7, C5orf63, TUBB2A, ADGRG1, PCDHGA10, HIC1, CTSE, BPI, PROS1, HBE1, SIAH2, MINDY4, TFPI, MIMS2, PRTN3, KLF1, ZNF100, THBS1, ITGA9, FAXDC2, DEGS2, PHLDB2, PM20D1, UBE2O, CHRNA10, AP1S3, ARK2C, CTDSPL, SPATA6L, H2BC26, SAMD3, S100P, TAL1, ZNF823, TMCC2, ADRB2, SLC25A29, SLC22A4, PPIAL4H, BBOF1, ROBO1, PLOD2, ST8SIA6, RAP1GAP, YPEL1, OR56B1, PRF1, CXXC4, CDC34, UBB, SPON2, KLKB1, DNAAF11, ETV7, NAPSA, H3C15, SGSM1, TMEM272, TNS1, SLAMF7, PRR5L, NPIPB12, GPX1, GUCD1, DUSP4, CRYGS, CIMAP2, NPIPB11, ANK1, TSPOAP1, CADM1, GPR52, COL17A1, CHRNA2, HAVCR1, SMIM5, PBX1, CMKLR1, TMC5, ADAMTS10, RPIA, HEPACAM2, ARL4A, NTSR1, LHFPL6, ZNF683, AKR1B10, SLC5A3, LGALS3, SLC1A5, FGFBP2, CETP, SCUBE3, AZU1, AKR1E2, PLGLB2, CAMP, SHISA4, OSBP2, HEATR9, TMOD1, FAT4, ADAMTS2, PTGES3L, CMTM5, GNG11, MPL, ELOVL6, RIOK3, IL23R, FASLG, ZNF595, PLAAT3, FCRL6, MBNL3, EPB41L4A, DDR2, FECH, HYLS1, RGS9, ECHDC3, MGLL, CFAP92, CARM1, CCDC89, CREG1, PTGS1, AMOT, GLB1L2, SLC25A37, FOSL1, CSMD1, CA12, NECTIN2, TNFSF14, BCAM, TRIM71, GP6, TBX21, BSG, MYO6, ZMYND10, PCDHGA5, SGCD, EGF, LGALSL, MYL9, SMOX, PDGFRB, DEFA1B, ARHGEF37, CLDND2, FHIP1A, ARG2, OR2W3, SDSL, RHD, ANKRD34B, AVIL, RNASE2, TSPAN7, COL4A3, PCDHGA6, VIL1, EIF2AK1, DCAF12, SCD5, EPHB2, DNAJC6, CDKN1A, COL5A1, VEPH1, GPR146, MITD1, PCDHGC4, GOLGA8N, SLC4A10, KANK2, TENM4, LGALS9C, ZMAT4, PARP15, SOCS3, AGAP1, PTGDS, PHOSPHO1, EBF4, HBD, GYPB, CCDC3, RAB6B, ZNF471, DEFA3, ITGB5, TSGA10, GK5, FBXO7, LRRC43, GREM2, LRRC32, PGM5, SHISA7, FAM169A, LRRN3, PTGER3, GRB14, MDGA1, C6orf163, OR2L8, RRH, HMBS, DPCD, TXK, CHIT1, TROAP, C1orf198, C11orf65, RNASE4, SELENBP1, ZNF2, IFIT1B, SGK2, CYP24A1, TRPC3, LIM2, TFCP2L1, TMTC1, ERBB2, EDA, LTBP1, EML6, CLEC18A, NOPCHAP1, DEFA4, TFDP1, IGF2BP3, NCAM1, MB21D2, ADAMTS14, RHOBTB1, PHYHIP, SERPINE1, CTNNAL1, MC1R, YOD1, MMACHC, ACHE, IFNAR2-IL10RB, CD8B2, TCP10L, TMEM121B, PRSS23, SPTA1, PROX2, ADGRG5, KCNA6, GOLGA8Q, CD177, LCN2, MAOA, WASF3, MXI1, OSBPL10, OR52P1, NRXN3, AKAP5, CEACAM6, NPDC1, STPG4, PTGDR, PCDHGA11, NPIPB13, PF4, OR52N4, FHL1, L1CAM, PCSK6, SLC9A3, PCDHGB2, ABCA13, FAT1, DEMA1, ZNF892, SPOCD1, GATA1, FSTL1, ANAPC10, KBTBD6, NRGN, RBM38, CEBPE, LCN12, ERG, EIF1B, CALD1, PCDHGA4, CEP290, LIPH, S100A9, TENT5C, PRKAR2B, PRRT4, HBB, F13A1, R3HDM4, HBA1, NCR1, ACKR1, KLRC2, ITLN1, CHST12, C1orf226, PTCRA, RGS17, RNF208, LCN8, PCDHGA8, ZNF660, DISP1, FKBP8, JCHAIN, VWCE, GABARAPL2, IFI27, PRR5-ARHGAP8, TSPO2, TRPV3, TTC7B, HBG2, SERINC4, TMEM200A, NFE2, COL6A3, GLRX5, GOLGA6L4, MEOX1, ZNF365, NCR3, CYB5A, LDLRAD2, SOX13, GPRC5B, GZMB, TMOD4, GYPC, TGM1, ENPP5, SOCS1, AKR1C3, UPF3B, NMUR1, OR56B2, MYL4, UCHL1, TMEM40, HBA2, CEACAM1, RNASE3, TCN1, ARG1, C4B, NT5M, S100A8, ZNF681, DGKK, H3C2, PCDHGA9, CLIC2, TESC, EGFL7, ZNF577, CFAP97D2, JAKMIP2, NFIX, ZNF221, HBG1, ZNF674, ERFE, OLFM4, ACCSL, HYDIN, PKHD1L1, SLC23A3, C1orf21, CEP78, ZNF322, GFUS, S100B, ANXA3, HBQ1, DMTN, E2F2, ID1, TAS2R3, TTC38, LRTM3, DLG5, GNLY, BEX3, RILP, GRINA, BLVRB, FIGN, MYBL1, SYCP3, GALNT5, SHANK1, ZNF568, MAP1A, PDGFD, EGFL8, SLC6A19, OLR1, MAP9, AHSP, ITGB3, OR2L2, PRTFDC1, UBXN6, GP5, XK, ZNF28, SPACDR, CFAP70, TNR, RHCE, ZNF226, COL4A4, USP43, DPM2, COLGALT2, GCAT, RPL36A-HNRNPH2, AKR1C2, SLCO4C1, MFSD2B, GOLGA8R, SLC4A1, NID2, FOXO4, SLC24A3, TTC22, FOXO3, BNC2, MMP1, NINL, RNF152, HTRA1, NME8, PRCD, ADGRA3, ATP1B2, PILRB, STARD9, RAB3IL1, CR1L, SPNS2, DOC2B, ELANE, TGM2, NCOA4, KLRK1, LGALS9B, SELP, KRT81, WFIKKN1, IQSEC3, STRADB, YJEFN3, HBM, TGFB1I1, TAS2R43, ESPN, ANGPT1, ZNF594, GDPGP1, PINK1, RAB20, CCDC180, TRIM10, SLC25A39, SLC6A4, SYCP2, SLC2A5, ICAM4, CPLANE1, PCDHGB3, TENM1, MDK, KLRD1, MS4A14, PCYT1B, GPR153, SPTLC3, SPTBN5, CFAP161, CLEC2L, RNF10, EPHX4, PCDHGB5, GCNA, FHDC1, SPTB, SH3BGRL2, BCL2L1, UBQLNL, MAFB, SYT15, CARMIL3, HP, STK32B, THEM5, BNIPL, TRIM6, C1QB, DIP2A, AJAP1, NXF3, ANKRD9, KLRC1, PPBP, KLC3, FAM20A, ZER1, NFILZ, PIM3, UBQLN3, PDE3A, GFOD1, CEACAM8, STOX2, COL13A1, TLCD4, CA2, KLRC4, B9D1, SULT1A3, MPP1, LOC400499, KLRF1, NUDT4B, CEMP1, SFRP2, GOLGA8O, ZNF66, AP1M2, BNIP3L, HEMGN, FN1, NPR2, KCNK5, MRC2, TAX1BP3, H1-0, TREML1, PITHD1, FAM110C, MMP9, ZNF665, AMPH, SLFN14, MMP8, DTHD1, SLC47A1, MAP1B, GMPR, COL5A3, IGFBP2, EGR1, HEMK2, ZNF613, CES3, SEMA3G, RGS6, RNF182, TM4SF19, BPGM, ABCG2, ZNF441, MSANTD2, SOX6, H2AC7, MARCHF8, GPR75, DEFA1, CCL4L2, H3C4, OR51B5, UTP14C, PRKG1, GPR141, ODAD1, DYRK3, SYTL4, CHORDC1, ARHGEF28, C1orf74, GNRH1, CCDC13, ALDH3A1, SLC6A8, C1QA, FRMD4A, ACSBG1, SPARC, CMBL, CFAP298-TCP10L, CLEC1B, ZNF138, PDGFA, PLGLB1, MAP2K3, CMYA5, H2AC13, MBOAT2, TMEM119, SERINC2, INHBA, LTF, ZNF616, CEP126, CCDC122, CD38, TNNT1, FHL2, SLC60A2, HLA-DQB1, EPB41, ST6GALNAC1, SLC2A14, PLXNB3, C8orf44-SGK3, PLTP, ADM, ZNF225, ZNF600, CD9, DECR2, CLU, CRISP3, GPR68, KLRC3, CACHD1, CTSW, PIK3R2, PPARG, NRCAM, TSTD3P, CYP4V2, CCDC112, CXorf65, DYTN, SAP25, SLC38A5, TUBB1, NUMBL, GSPT1, PRRT1, PYHIN1, NFKBIA, SLC6A9, BCO2, C1QC, IGF2BP2, LDB2, HBEGF, BAALC, DACT1, ZNF585A, SERPINI2, SYTL2, ORM1, ADTRP, ARVCF, SMIM1, CATSPER2, SAMD14, ZNF415, KRT1, FSCN1, NHLRC4, SLC25A53, KIAA1671, PROM2, HECTD2, HOXC4, PCDHGA7, LINGO2, FRMPD3, KIR2DL3, CYB5R2, GP9, KEL, TMEM158, GPER1, CTTN, M1AP, TAS2R4, SPX, PGLYRP1, ZNF584, MPO, APCDD1, PF4V1, RUNDC3A, SLC7A5, TSPAN5, RIPOR3, HLA-DRB5, PLEK2, TRHDE, MKRN1, CAPN11, AQP1, ZNF154, CHI3L1, OR2L5, LY6G6F, SUCNR1, EFCAB8, CA1, ADIPOR1, CDRT4, TOGARAM2, IFT172, PDZK1IP1, ALAS2, CDHR3, MARCHF2, MAOB, TUBB2B, VIT, H2AC14, NUAK1, MPIG6B, SMIM24, SEC14L4, PARS2, GNAL, DYNC1I1, EID3, GP1BB, TMEM63B, LCNL1, OR52H1, UGT8, PVALB, EFNA5, TRIM58, VCF1, EIF5A2, YBX3, PTCH1, RNF11, RAB2B, MMRN1, NOTCH2NLR, ST6GALNAC4

Column: Table4.xlsx-Differentially_expressed_genes-gene_name
Caption: Click here for additional data file
Genes (812): PRDX2, ADGRG1, CYB5A, NINL, OR2AK2, HBG2, KLRD1, LGALSL, GLB1L2, LGALS9B, PVALB, BCL2L1, SLFN14, CEP78, EPB42, HBM, PCDHGA4, TRHDE, ABCG2, DGKK, ANAPC10, EPB41L4A, ELANE, CTSW, SELP, RIPOR3, MMRN1, TCP10L, ZNF568, CTNNAL1, SLC2A5, DEFA1B, STK32B, AMOT, H3C4, PPIAL4H, ZMYND10, TAS2R14, ZNF441, KCNK5, SLC47A1, PCDHGA11, VIL1, KEL, ADRB2, EIF5A2, CCDC3, PKMYT1, LIPH, CARM1, STRADB, IQSEC3, TSGA10, JAKMIP2, SEC14L4, ABCB1, RHD, TMEM191B, TMEM40, NMUR1, HOXC4, SLC25A53, CLEC1B, MINDY4, EBF4, AKR1C3, OR52P1, TNFSF14, PDGFRB, PRTFDC1, UPF3B, MPIG6B, ADGRG5, ITGA2B, TUBB2A, DPCD, NT5M, CCDC180, DYRK3, TCN1, RNF182, PTGDS, OR2L8, SYCP3, NRGN, GP5, NCAM1, DNAAF11, GUCD1, DEFA4, SGK2, MXI1, CLEC18A, SERINC4, OR2W3, CHRNA2, LGALS3, AMPH, GOLGA6L4, FAM169A, TAS2R4, CAPN11, RNF10, AP1M2, ZNF415, FRMD4A, AKR1B10, DACT1, HBA2, TBX21, YPEL1, EGF, PRRT4, SLC22A4, NTSR1, TFDP1, HYDIN, CFAP70, SPTLC3, ENPP5, WASF3, HMBS, COL5A1, BSG, TENT5C, MAP1A, TRIM10, FHL2, RUNDC3A, ITGB3, PROM2, NAPSA, APCDD1, FASLG, FOSL1, TAS2R5, RPL36A-HNRNPH2, CLIC2, ATP1B2, COL6A3, DEFA1, SAMD14, GFUS, SYCP2, H2AC13, TAS2R43, PRKAR2B, FAM110B, PLXNB3, ROBO1, NHLRC4, GPER1, ANKDD1B, S100A9, SULT1A3, GLRX5, BLVRB, EDA, ANXA3, SLC38A5, DCAF12, EIF1B, NUAK1, C5orf63, LRRN3, ZNF577, CCDC112, NPR2, NFIX, ZNF322, CFAP92, FHIP1A, SH2D1B, PF4V1, MMP8, ZNF674, ACHE, ESPN, BEX3, CMKLR1, LCNL1, GFOD1, SYTL4, PCDHGB7, BNC2, PF4, LCN2, MKRN1, LRTM3, NRCAM, PARP15, SYT15, TREML1, CARNS1, KLRC2, DISP1, CDC34, AJAP1, C1QA, ZNF154, KANK2, IGFBP2, FAM20A, H2AC14, GRINA, BCAM, AZU1, PLOD2, SH3BGRL2, MAP2K3, RAB6B, ALAS2, TOGARAM2, C4B, HBE1, ODAD1, GNAL, CADM1, SOX13, STOX2, CHRNA10, PPBP, SEMA3G, PTGDR, OR2T8, PDGFA, HTRA1, ANKRD9, PARS2, CMBL, CEACAM8, KIR2DL1, MAFB, PDGFD, PRDM5, ITLN1, SGCD, SPATA6L, TUBB1, ZNF616, RHOBTB1, FAM110C, SLC25A29, TMCC2, MDK, EFNA5, ZNF117, IFIT1B, SERPINI2, PCDHGA5, PIM3, HYLS1, FSCN1, CXorf65, PGM5, TRIM58, FIGN, GNG11, CD9, RGS9, FOXO4, ZNF600, UBQLNL, MYBL1, PRR5-ARHGAP8, SOX6, UGT8, AGAP1, MITD1, CR1L, PDE3A, FSD1, HEMK2, KLF1, ARMCX5-GPRASP2, KCNA6, DCBLD2, GDPGP1, GYPC, C11orf65, RAB2B, MMACHC, PROS1, BCO2, RILP, GNRH1, SHISA4, PTGES3L, H3C8, FRMPD3, AHSP, BAALC, RNF11, SCD5, HP, SIAH2, CCDC89, ADAMTS14, ZNF28, ECHDC3, H3C15, RBM38, NECTIN2, KLRF1, PLEK2, OLR1, SLC60A2, CLU, ST6GALNAC1, TMTC1, KLRK1, KLRC4, ZNF138, ERBB2, SLC6A9, EGFL7, EPB41, ZNF683, CCL4L2, CDHR3, FKBP10, TUBB2B, SPARC, C1QTNF3, ACCSL, ARG2, SPACDR, TNR, PYHIN1, YOD1, ZNF595, SLC24A3, CLEC2L, FN1, ARHGEF37, ZNF681, NPDC1, HBB, OR52N4, HBEGF, COL4A3, ZNF749, RHCE, SHISA7, PGLYRP1, UCHL1, FKBP8, DNAJC6, OSBP2, PLGLB1, ACKR1, BFSP1, PCSK6, PRKG1, PCDHGC4, TAX1BP3, PLAAT3, ADAMTS2, C1orf226, C1QC, PCDHGA10, PI3, SLCO5A1, TRPC3, IGF2BP2, PPARG, H2BC26, EFCAB8, ADIPOR1, AKAP5, RIOK3, COL17A1, B3GAT1, TSPOAP1, CHST12, TNNT1, PKHD1L1, SLCO4C1, KIR3DL2, GP6, PAK6, STARD9, TFPI, PCDHGB5, SCGB2B2, XK, GCNA, TMC5, NFILZ, SUCNR1, FECH, GREM2, NCR3, SLC6A8, CSMD1, UBQLN3, MBOAT2, ERG, H1-5, GPRC5B, ALOX12, UBXN6, SLPI, KLRC1, TENM1, HAVCR1, ALDH3A1, PTGER3, PBX1, PHOSPHO1, HIC1, BPI, LHFPL6, ERFE, STPG4, LIM2, LY6G6F, TMEM158, HEPACAM2, GOLGA8N, CATSPER2, DEFA3, ZER1, MAOB, DYNC1I1, CEMP1, MPL, NXF3, CREG1, GYPA, OSBPL10, S1PR5, IL23R, ZNF773, CA1, SLC23A3, MAP1B, SLC4A10, ZNF594, AP1S3, THBS1, DYTN, R3HDM4, CFAP97D2, FSTL1, CMYA5, UTP14C, SPNS2, KLC3, TESC, CXXC4, MAP9, CACHD1, S100P, EPHX4, ZMAT4, AKR1E2, FHDC1, ZNF660, RNF152, DDR2, F13A1, FAXDC2, CIMAP2, PCDHGB2, PRRT1, BNIP3L, ANKRD34B, SLAMF7, CEBPE, NUDT4B, RAP1GAP, BNIPL, PCDHGB3, FBXO7, PCYT1B, HEATR9, CD8B2, C1orf21, SOCS3, GABARAPL2, MMP9, ST6GALNAC4, TTC7B, DLG5, MARCHF8, NPIPB12, PLAU, GP1BB, RPIA, PRTN3, SDSL, ZNF2, LINGO2, SHANK1, MYL4, TGFB1I1, MARCHF2, PRR5L, PCDHGA6, VIT, SPOCD1, FCRL6, KRT1, ARL4A, TMOD1, TFCP2L1, ZNF823, SLC9A3, TLCD4, ACSBG1, GYPB, SLC25A37, ANK1, TSPAN9, PM20D1, SNCA, DNAJB13, NFKBIA, CCDC122, VWCE, TSPO2, PITHD1, AKR1C2, DMTN, LDLRAD2, MB21D2, ADTRP, HLA-DRB5, TAS2R3, C1QB, TMEM63B, FAM234A, MIMS2, UBE2O, ZNF585A, NPIPB11, GSPT1, KIR2DL3, BPGM, OR51B5, GMPR, WFIKKN1, MPP1, TMEM200A, COLGALT2, GPR68, LCN8, COL4A4, NOPCHAP1, GFPT2, YJEFN3, LGALS9C, NID2, CFAP161, TMOD4, VEPH1, LTBP1, DEMA1, DOC2B, MFSD2B, SFRP2, ARHGEF28, HBD, CYP24A1, RRH, CETP, ZNF66, ZNF226, FAT4, HBA1, CPLANE1, RGS6, GPR153, RAB20, SLC1A5, TGM1, JCHAIN, EPHB2, PLTP, LTF, NPIPB13, TSPAN5, MDGA1, ZNF100, LRRC32, HLA-DQB1, TTC38, AVIL, RNASE2, OR52H1, ZNF613, UBB, ARVCF, MGLL, GZMB, FOXO3, SPTBN5, CHIT1, TRIM6, EGFL8, PHYHIP, FKBP2, TAL1, YBX3, B9D1, IFI27, BBOF1, IGF2BP3, SLC6A19, ETV7, ANGPT1, SLC7A5, H2AC7, GATA1, PRF1, SELENBP1, GPR75, OR2L2, CA2, MC1R, MAOA, GPR146, GPX1, TXK, ID1, ESAM, PTGS1, CYP4V2, DPM2, SMOX, DUSP4, TENM4, EGR1, TBCEL-TECTA, NOTCH2NLR, CRYGS, H3C2, KIAA1671, NUMBL, ZNF221, SLC4A1, PRCD, SAMD3, GALNT5, CALD1, ZNF471, CEACAM6, GK5, SLC2A14, DIP2A, TARM1, HBQ1, TNS1, CFAP298-TCP10L, AQP1, MPO, PLGLB2, ZNF225, SPTA1, CHI3L1, CDRT4, MMP1, GRB14, CTDSPL, GOLGA8Q, SPX, LCN12, CARMIL3, SAP25, TSTD3P, PHLDB2, GOLGA8R, CLDND2, C8orf44-SGK3, CCDC13, MATR3, CD177, CEACAM1, L1CAM, ZNF365, CEP126, SMIM1, PIM1, SPTB, PCDHGA7, IFT172, GOLGA8O, RAB3IL1, GNLY, PTCH1, PCDHGA8, SMIM5, CA12, TRIM71, M1AP, ARK2C, ADAMTS10, SERINC2, RGS17, MSANTD2, OR56B1, ITGA9, PIK3R2, MRC2, NME8, GCAT, KRT81, GPR141, FHL1, TMEM272, MEOX1, ORM1, S100A8, E2F2, TMEM119, PDZK1IP1, LRRC43, THEM5, HDGF, FGFBP2, CMTM5, DTHD1, TSPAN7, COL5A3, ITGB5, SLC5A3, MS4A14, RRAS2, ADGRA3, GPR52, CAMP, ST8SIA6, CTTN, HBG1, CRISP3, OR2L5, LDB2, HEMGN, PTCRA, H1-0, CDKN1A, EID3, ZNF665, SGSM1, ICAM4, MYO6, SERPINE1, MUC16, DEGS2, DECR2, PILRB, ZNF584, GP9, SCUBE3, SLC25A39, CYB5R2, TM4SF19, RNASE4, C1orf198, EIF2AK1, CEP290, NCR1, TROAP, KLKB1, VCF1, INHBA, NFE2, C6orf163, ARL17A, KBTBD6, PINK1, SLC6A4, PRSS23, RNASE3, S100B, ARG1, TGM2, FAT1, CES3, PLVAP, SPON2, ADM, RNF208, CTSE, MYL9, PCDHGA9, KLRC3, SMIM24, COL13A1, OR56B2, NCOA4, OLFM4, PROX2, SYTL2, USP43, EML6, RHAG, ABLIM3, ABCA13, GUCY1B1, NRXN3, ELOVL6, CD38, TRPV3, SOCS1, C1orf74, CHORDC1, TMEM121B, HECTD2, MBNL3, TTC22

Column: fphar-13-843358.nxml--Gene
Caption: hypomethylated and upregulated genes (hypo-up), and five hypomethylated and downregulated genes (hypo-down) (Figure 5A). **Table 2**  Differentially expressed genes with differentially methylated peaksTLCD4TFPICALD1ARL4AIGF2BP3DYNC1I1PBX1AC010615RAB2BLIPHFOSL1C1orf226H3C8AC120053CEP290FKBP2AC022706ZNF577BAALCAP1S3SGK2AC007952NAPSAAL683813TUBB2APCSK6RAB6BLRRC32LHFPL6DISP1KRT18P4CRYGSTENM4
Genes (27): NAPSA, BAALC, CRYGS, DISP1, AP1S3, RAB2B, LIPH, ARL4A, FOSL1, H3C8, SGK2, RAB6B, LRRC32, LHFPL6, DYNC1I1, PCSK6, CALD1, TENM4, IGF2BP3, CEP290, ZNF577, TLCD4, C1orf226, PBX1, TFPI, FKBP2, TUBB2A

Column: Table3.xlsx-Differentially_methylated_peaks-geneId; Table3.xlsx-Differentially_methylated_peaks-geneName
Caption: Click here for additional data file
Genes (405): KIAA0753, DISP3, GPRASP3, PCNT, PPP1R14B, IQCH, PLCG2, IL10RB, SLC16A3, RB1CC1, FKBP2, ADNP2, PTGR2, IKBKG, USP31, TCEA1, IL15RA, LANCL3, CCDC144A, NUFIP1, MAPK11, NAV1, SDR42E2, SGK2, IKZF3, NF1, HSPG2, DISP1, SBSPON, RPS29, H2BC8, ATR, ROCK2, AP1S3, TAF12, KDM7A, ZFHX2, RIMBP3, NECAB3, FBXW7, GRK7, CBX7, SHTN1, F2RL3, ITFG1, CALCOCO2, FAM184A, PCDHGA2, MUC6, HYI, ZNF462, RMND5B, TSLIG3C, MYO5C, F8, LYST, COL1A1, SLC35E3, B4GALT4, PARL, LRMDA, FGFR1, CHSY1, KIF26B, AKAP19, DPH6, NOL3, PSMC5, LIMS1, WDFY3, UBE2G2, PDP2, LHFPL6, MTURN, KIF16B, AK4, SOBP, IQCE, BAALC, WDR90, H1-1, FXR2, MCU, ARHGAP32, DENND1A, KLHDC7A, OTUD3, SEMA6C, MFN1, PNKD, ZNF93, CPLANE2, MAPK8IP2, MAP3K20, NAGK, CRAMP1, PCGF1, AGAP9, LRSAM1, PYGL, TLE3, ECE1, PARVB, PNMA8B, ZNF511, PCDHGA1, H3C8, PPHLN1, METTL24, VAMP2, OLFML2A, ARHGAP5, RHEX, PAAF1, DCLK2, ARHGEF17, FUT5, LACC1, OPLAH, CDK9, NOMO3, SPOCK1, NAPSA, SLC12A8, TENM4, NHSL2, SYNPO, TPM3, ITSN2, CTIF, SPACA9, IFNAR1, INPPL1, NBEA, BSN, DDHD1, GPR15, GAPVD1, NRN1, CYP46A1, SLC16A7, ZFYVE16, PRR7, C6orf136, STK4, ADARB2, SMIM22, RGPD8, PRELID2, PBX1, NCAPH, GPALPP1, LRRC32, FN3K, FBXL3, ZNRF1, RECQL5, HOOK2, RAD1, ZNF470, GFAP, AMMECR1, SPATS2L, ANXA10, PIGC, LIPT1, TMEM132E, MAP6, H4C8, NUDT1, AKAP3, SHISA8, MTMR3, ATP9A, ADCY4, FOXO3B, ZNF714, ZNF90, TBCB, BST2, FSCN2, ANKRD54, SMARCD2, LIPH, CCL23, DISP2, NAB2, WASHC2A, C1orf226, RASAL2, E2F6, ZC3H11B, LY86, NBPF14, FITM1, MRC1, NR2F6, PCOLCE2, LRRC37A, C8orf58, GVQW3, MPPED2, CCNY, FFAR4, USE1, FCF1, TXNDC16, ZNF875, PIANP, ABHD5, CRLF3, CARS2, ERAP2, DPP9, TBC1D3I, DOK7, SOCS7, TADA2B, GALK1, SBF2, SOX30, CENPF, CENPL, ZNF607, RAB3IP, TTC21B, NAV2, CHD5, ARHGAP39, LRRC4, NFE2L2, TTC3, KIF22, CRYGS, PELO, ACOT11, SETD5, MORN1, SH2D3A, HSBP1, LRP3, BICD1, OR6N1, AUTS2, CLDN22, CLSPN, ARPC1B, ZNF219, CEP290, TUBA8, GTF2H2C, GCSAML, ARL4A, ZNF577, MYCN, MAGI3, TLCD4, NLN, FAT2, CREB3, ZYG11A, XPR1, LTBP3, RAB6B, ZNF790, SPPL2A, SLC13A5, CALD1, WSCD2, FRY, LYPLA1, SPIC, ZNF562, MYLK, ASXL3, DLC1, ARHGAP12, TASOR, AGBL2, RAB2B, YEATS4, ACTR5, OR2C1, MRTFB, TMEM236, NREP, KNL1, MEX3B, TMPRSS13, DPF3, RBM15, RYR3, ANKRD28, KIF3A, IGF2BP3, LMBR1, GOLGA8A, B4GALT6, CIT, SLC15A3, ARHGAP44, ISY1-RAB43, SNX25, CELSR3, WDR41, NEDD4L, BCL2L12, LYNX1, HMGB3, TMEM170B, STAB2, SOS2, ALG13, ELP1, CD8A, L3MBTL2, LRRC71, LRRC46, HINT1, GLB1, KIF19, GTF3C2, LZTS1, KIAA1143, TFPI, RAG1, WWC3, CCDC30, CRYL1, DESI1, EOLA1, NEK1, PRKAR1A, BRCA2, NOL8, PODN, ARHGAP22, AKAP12, KCNH2, CHMP2B, SIGLEC10, ZNF610, LRRN1, IGBP1, SLC27A1, PAPLN, ZNF222, TPM4, SEPSECS, TBXA2R, LPL, USP36, EPHB3, TUBB2A, KDSR, MMD, ZBTB3, PSMD9, SRGAP2B, PHLDA1, AP1B1, ASF1A, MFAP3, ZNF420, MTAP, RPL14, UNC5B, GLMN, INHBC, BAHCC1, PRKAG2, UBR4, CCDC90B, SLC30A6, ELP4, FOSL1, TARS1, STOML2, GREB1, RAI2, PCSK6, ADCY6, NMNAT3, PLCB3, DYNC1I1, KCNH1, ZFP92, RUFY1, MAP3K11, ARHGAP20, SHB, SIGLEC6, NEXN, HOMER3, PODXL2, KCTD18, BSND, TESK2, CCDC137, MIER2, L3MBTL4, ZBTB1, RIMBP3C, ZNF558, NTPCR
